Paper: PMC4887067
Gene lists read by software from the paper's tables and supplementary files (Rummagene). Names were converted to human gene symbols, whatever the organism studied; row order is not kept.

Column: pone.0155804.s001.doc-0-Symbol
Caption: **S1 File**  Description of protocols for RNA extraction, design and evaluation of primers, cDNA synthesis, and polymerase chain reaction (PCR).Table A. Features of primers used for qPCR analysis. GenBank accession number, hybridization position, sequence, and amplicon size of primers for Bos taurus used to analyze gene expression. Table B. Sequencing results of PCR products from primers of genes used for this experiment.(DOC)  Click here for additional data file
Genes (23): ACOX1, ALB, ANGPTL4, BHMT, CP, FGF21, HMGCS2, HP, IL10, IL1B, MAT1A, NFKB1, NOS2, PC, PCK1, PDK4, PON1, PPARA, SAA2, SOD1, SOD2, STAT3, TNF

Column: pone.0155804.s001.doc-1-Gene
Genes (19): ACOX1, ALB, ANGPTL4, FGF21, HMGCS2, HP, IL10, IL1B, NFKB1, NOS2, PC, PCK1, PDK4, PON1, PPARA, SOD1, SOD2, STAT3, TNF
